Paper: PMC9132306
Gene lists read by software from the paper's tables and supplementary files (Rummagene). Names were converted to human gene symbols, whatever the organism studied; row order is not kept.

Column: pone.0267564.s009.xlsx-miRNA_Targets_GDMvsCON_1st_Tr-miRNA-target_miRTarBase
Caption: first trimester plasma samples of subjects who went on to develop GDM (Fig 7A, **S4 Table**)  miRNA targets for differentially abundant miRNAs between gestational diabetes mellitus (GDM) and normal (NORM) pregnancy.(XLSX)  Click here for additional data file
Genes (51): ABTB1 AHRR AKT1 ALOX5 ANGPT2 ARID3A ARID3B BBC3 BMF CBFB CD44 CEBPA DGAT1 DRAM2 ENPEP EPO ETS1 FES FGFR2 HK2 HMGA1 ICAM2 IGF1R IRF4 KLC2 LIN28B LIPA MAN1B1 MAP3K11 MEGF9 MMP13 MMP26 NCOR2 NES NEU1 NKIRAS2 PIAS3 PIGF PIK3CD PPP1CA PRDM1 PRKRA PTH1R SCNN1A SET SFRP5 SIRT7 SPHK1 STAT3 TET2 VPS4B

Column: pone.0267564.s009.xlsx-miRNA_Targets_GDMvsCON_1st_Tr-Unnamed_1
Genes (18): ABCG2 BBC3 BMF CORO1A DIRAS3 ETS1 FOS FOXO3 ICAM1 MGMT MMP1 PPP2R2A PRDM1 RUNX2 SSX2IP TCEAL1 TRPS1 VGLL4

Column: pone.0267564.s009.xlsx-miRNA_Targets_GDMvsCON_1st_Tr-Unnamed_2
Genes (13): BCL2L11 CCL8 CD69 DNMT1 HDAC2 HIPK1 IKZF1 ITGA5 NR1H4 OSBPL8 PHLPP1 RAD21 STAT3

Column: pone.0267564.s009.xlsx-miRNA_Targets_GDMvsCON_1st_Tr-Unnamed_3
Genes (10): ACKR3 AKT1 ATM CTDSPL HS3ST2 IGF1R MMP13 MTOR NCOR2 SMARCA5

Column: pone.0267564.s009.xlsx-miRNA_Targets_GDMvsCON_1st_Tr-Unnamed_4
Genes (9): BBC3 FASLG FGF21 FGFR1 GIT1 GPC1 IL6 PTGER2 ZBTB2

Column: pone.0267564.s009.xlsx-miRNA_Targets_GDMvsCON_1st_Tr-Unnamed_5
Genes (8): BRCA1 FYN GIT1 IL6 IRF4 NRG1 PRDM1 XBP1

Column: pone.0267564.s009.xlsx-miRNA_Targets_GDMvsCON_1st_Tr-Unnamed_6
Genes (7): AKT1 FGA FGB FRAT1 MGMT RSU1 UGT2B17

Column: pone.0267564.s009.xlsx-miRNA_Targets_GDMvsCON_1st_Tr-Unnamed_7
Genes (5): LRRC8A NDST1 NOTCH2 SLC16A2 YBX3

Column: pone.0267564.s009.xlsx-miRNA_Targets_GDMvsCON_1st_Tr-Unnamed_8
Genes (5): BMF FOXO3 NSUN5 RAN TUSC2

Column: pone.0267564.s009.xlsx-miRNA_Targets_GDMvsCON_1st_Tr-Unnamed_9
Genes (23): ABTB2 AKT2 ARID3A ARID3B BMF CBFB CEBPA DGAT2 EPO ETS2 FGFR3 HK3 HMGA2 IRF5 LIN28B MMP14 NES PIAS4 PIGF PPP1CA PRDM2 PRKRA STAT4

Column: pone.0267564.s009.xlsx-miRNA_Targets_GDMvsCON_1st_Tr-Unnamed_10
Genes (15): BMF CORO1A ETS2 EXT1 FOS FOXO4 GAS6 ICAM2 MGMT MMP2 PPP2R2A PRDM2 RUNX3 SSX2IP TCEAL2

Column: pone.0267564.s009.xlsx-miRNA_Targets_GDMvsCON_1st_Tr-Unnamed_11
Genes (10): BCL2L12 CD70 HDAC3 HIPK2 IKZF2 ITGA6 OSBPL9 PHLPP2 STAT4 TRDMT1

Column: pone.0267564.s009.xlsx-miRNA_Targets_GDMvsCON_1st_Tr-Unnamed_12
Genes (8): ACKR4 AKT2 ATM CTDSPL HELLS IGF1R MMP14 MTOR

Column: pone.0267564.s009.xlsx-miRNA_Targets_GDMvsCON_1st_Tr-Unnamed_13
Genes (8): FASLG FGF22 FGFR2 GIT2 GPC2 IL7 PTGER3 ZBTB3

Column: pone.0267564.s009.xlsx-miRNA_Targets_GDMvsCON_1st_Tr-Unnamed_14
Genes (8): BRCA2 FYN GIT2 IL7 IRF5 NRG2 PRDM2 XBP1

Column: pone.0267564.s009.xlsx-miRNA_Targets_GDMvsCON_1st_Tr-Unnamed_15
Genes (6): AKT2 FGA FGB FRAT2 KSR1 MGMT

Column: pone.0267564.s009.xlsx-miRNA_Targets_GDMvsCON_1st_Tr-Unnamed_17
Genes (5): BMF FOXO4 NSUN6 RAN TUSC3
